Paper: PMC1382216
Source: Rummagene, which extracts columns of genes from supplementary tables. Genes are given as human symbols even where the study used another organism, and not in the table's order.

Column: 1471-2164-7-17-S4.xls-Sheet1-Table_4_Comparison_of_nucleotide_and_amino_acid_sequences_in_13_protein-coding_genes_of_Acanthaster_planci_A_brevispinus_and_A_pectinifera
Caption: Additional File 4Table 4: Comparison of nucleotide and amino acid sequences in 13 protein-coding genes of Acanthaster planci, A. brevispinus and Asterina pectinifera.Genes that showed size variations are indicated as bold  Click here for file
Genes (10): C2 MT-ATP6 MT-ATP8 MT-ND1 MT-ND2 MT-ND3 MT-ND4 MT-ND4L MT-ND5 MT-ND6
